Gene lists read by software from the paper's tables and supplementary files (Rummagene). Names were converted to human gene symbols, whatever the organism studied; row order is not kept.

Genes (17): SLC51B, CA2, ADCY9, BAAT, UGT1A7, ABCG2, ALDH3A1, GSTO1, AKR1C1, CBR3, MGST1, MGST3, GSTP1, SCARB1, FXYD2, GGT1, HMGCR
Column: fonc-10-00215.nxml--GeneID
Caption: metabolism-cytochrome P450 (ko00982), platinum drug resistance (ko01524), and chemical carcinogenesis (ko05204). As shown in **Table 1**  The 17 genes involved in the six pathways associated with the resistance to cisplatinHMGCRABCG2SLC51BSCARB1FXYD2BAATADCY9CA2MGST1MGST3ALDH3A1GST-ωGST-πCBR3UGT1A7AKR1C1GGT1

Genes (15): CA2, AKR1C1, SCARB1, ALDH3A1, BAAT, ABCG2, CBR3, UGT1A7, GGT1, SLC51B, ADCY9, MGST1, FXYD2, HMGCR, MGST3
Column: fonc-10-00215.nxml--Gene_name

Paper: PMC7052009
